Gene lists read by software from the paper's tables and supplementary files (Rummagene). Names were converted to human gene symbols, whatever the organism studied; row order is not kept.

Genes (12): GSTM1 GSS UGT1A4 ADH1C CYP2D6 CYP4A11 CYP2A6 UGT2B10 CYP2E1 ADH1A GSTA2 SLC27A5
Column: kfx289.nxml--Unnamed_0
Caption: (6.3- and 4.6-fold downregulation in 2Dsw and 3D spheroids, respectively) in both culture paradigms (**Table 4**)  Significantly Downregulated ADME Proteins in 2Dsw and 3D Spheroid Cultures as Compared With Freshly Thawed CellsADME ProteinADH1AADH3CYP2A6CYP2D6CYP2E1CYP4A11GSSGSTA2GSTM1SLC27A5UGT1A4UGT2B10

Paper: PMC5888952
